Source: Rummagene, which extracts columns of genes from supplementary tables. Genes are given as human symbols even where the study used another organism, and not in the table's order.

Genes (7): APP, C2, C3, C4A, C5, C6, PSEN2
Column: 401_2008_Article_373.nxml--Case_number
Caption: in paraffin and 8 μm sections were cut and mounted onto gelatin-coated slides. Table **1**  List of cases used in cell countingAD1AD2AD3AD4AD5AD6C1C2C3C4C5C6

Paper: PMC2386158
